Source: Rummagene, which extracts columns of genes from supplementary tables. Genes are given as human symbols even where the study used another organism, and not in the table's order.

Genes (12): SNF8, VPS28, VPS25, IST1, CHMP1B, STAM, CHMP1A, CHMP2A, CHMP5, CHMP3, VPS36, TSG101
Column: JEV2-14-e70156.nxml-TABLE_2-Protein

Paper: PMC12408382
